Paper: PMC5884551
Gene lists read by software from the paper's tables and supplementary files (Rummagene). Names were converted to human gene symbols, whatever the organism studied; row order is not kept.

Column: pgen.1007272.s007.xlsx-Table-S3_Table_PSGs_on_multiple_branches
Caption: (false discovery rate (FDR) <0.1, branch-site test). Nine genes were found on multiple branches (**S3 Table**)  PSGs on multiple branches.(XLSX)  Click here for additional data file
Genes (7): GCNT2 AMHR2 FPR2 ZFP41 MYH6 HLA-A UGT1A9

Column: pgen.1007272.s020.xlsx-Table-Unnamed_2
Caption: of PSGs with the PSGs detected in previous studies of positive selection in mole-rats (**S16 Table**)  Overlaps between this and previous studies.(XLSX)  Click here for additional data file
Genes (5): MYBPHL TACC2 MPZL2 AMHR2 IMP4

Column: pgen.1007272.s027.xlsx-Table-Unnamed_1; pgen.1007272.s027.xlsx-Table-Unnamed_2
Caption: a significant (p = 2.4*10−7) and “translation” a borderline significant enrichment (p = 0.10; **S23 Table**)  PSGs in aging relevant summarized REVIGO categories and quadrant 1 (up-regulated in rat and down-regulated in naked mole-rat).(XLSX)  Click here for additional data file
Genes (227): SDSL GCNT2 TOR1AIP2 GSAP SLC7A2 CD69 FFAR1 NPNT CYP4B1 FGFR2 CDCA5 ECI2 COMTD1 MSMP PYROXD2 ECSCR TACC2 HHATL ITPR1 MRPL30 NDUFA9 PDLIM5 THEM6 VAMP3 NXT2 DCUN1D2 HSD17B2 ARF1 PACSIN1 CFH PRPF38B KRT5 ACTA1 TPM3 MPZL2 SOD2 ADGRD1 GJB4 USP43 CYB5A CD1D ATP2B3 ACOT8 AAGAB MREG UGT1A9 FAM25C ARSB CCDC110 ABCB11 ZFP41 SCN7A CEP192 IGF1 RBM24 POGK ENKD1 APCS HLA-A CIMIP2A RHEBL1 SBK1 ADK NOTCH3 SLC46A1 MEAK7 DDX60 DAPK3 DES AHSG FIGLA DDIT3 INCA1 TEX14 GATC EPM2A MARVELD1 IFT56 CGREF1 PLTP LAMP2 DCDC2 LYZ SLCO1B3 PPFIBP1 PLA2G5 B3GNT8 ABCA7 OR8H2 CD63 GPRC5D TSC22D3 MAP7 GOLM1 SLURP1 MRPS11 SCARB1 SKA1 GPAM GLYR1 POR EGFL6 S100PBP HOXC5 CXCL17 OR51E1 CYB5R5 FFAR2 MAP4 LIPA TF TTC1 UQCRC2 MAP10 CNIH4 GANC TMEM14C PSMB4 AGER PPP6R2 CDH12 MAP2K1 SLC25A44 TNRC6B RHEB DAP APOM CCDC39 MYH6 ZP3 COMMD10 KYAT1 BHLHA15 PCDHGA8 IMP4 DESI1 SIM1 NOTCH2 MYBPHL LTF ING4 HEATR1 TXN CX3CL1 LTB4R2 FGB C1QC PSMG1 MRPL15 RTEL1 TENT5A AHCYL1 HCN1 SARDH RAB3IP PFN3 CMTR2 BAAT IL1RAP PCDHGA11 GJB3 VTI1A TACC3 ZNF205 PMEL LRAT CTSW COL6A2 LGALS4 PPP2R5B RPL7L1 MOGAT2 NDUFB11 LY6E COX14 PUDP AMHR2 CASP14 APLP2 TSPAN18 HSD11B1 PIPOX TRNT1 TRIM5 SLC35G2 ABCC8 GPR157 SLC22A6 TFF3 CXCR2 BDKRB2 COMT TUBB3 MMP9 RNASEK FXR2 TMEM216 LLGL2 FIGNL1 GBP7 STOX1 EXOC6 XIRP1 HIC2 EPHX2 TMEM154 SRGAP3 CCT8L2 HIGD1A NUDCD1 SDHAF2 SLC4A2 ARL8B KCNJ16 CD40 SYNGR2 UBXN7 GPRASP2 FPR2 PAM UNC13A SH3GL2 CCS HMGCL MAP3K8 SLC15A2 ANK2

Column: pgen.1007272.s008.xlsx-Table-Unnamed_1
Caption: found on multiple branches (S3 Table), resulting in a non-redundant set of 250 PSGs (**S4 Table**)  Overview of positively selected genes (FDR<0.1) on examined branches.(XLSX)  Click here for additional data file
Genes (13): SLC15A2 SDSL PLTP PIPOX MOGAT2 STOX1 BAAT B3GNT8 APLP2 MREG ACOT8 DESI1 IGF1

Column: pgen.1007272.s008.xlsx-Table-Unnamed_2
Genes (57): MPZL2 IL1RAP GCNT2 PFN3 PYROXD2 NUDCD1 MYBPHL AHCYL1 HLA-A HSD17B2 DDIT3 CCDC39 SDHAF2 CD69 RHEB NXT2 LLGL2 TSC22D3 ZNF205 CIMIP2A RTEL1 MAP3K8 INCA1 FGB CCS GANC CEP192 PPP6R2 OR8H2 SBK1 HOXC5 TMEM14C ACTA1 SLC35G2 RNASEK ZFP41 CYB5R5 CGREF1 EGFL6 CCDC110 BHLHA15 UBXN7 NOTCH2 EPM2A TACC2 MAP10 PCDHGA8 ECSCR UQCRC2 PLA2G5 COMT ZP3 AMHR2 IMP4 MEAK7 ADK RBM24

Column: pgen.1007272.s008.xlsx-Table-Unnamed_3
Genes (8): CYP4B1 TXN CD63 ZFP41 RPL7L1 CASP14 HHATL GLYR1

Column: pgen.1007272.s008.xlsx-Table-Unnamed_5
Genes (8): NDUFB11 FIGLA PPP2R5B MRPL30 MRPS11 ARF1 DES GBP7

Column: pgen.1007272.s008.xlsx-Table-Unnamed_7
Genes (5): TOR1AIP2 KYAT1 SLC7A2 GSAP SLC22A6

Column: pgen.1007272.s008.xlsx-Table-Unnamed_8
Genes (23): HCN1 ANK2 GPRASP2 ITPR1 OR51E1 UNC13A GJB4 LY6E MYH6 KRT5 ABCA7 UGT1A9 HLA-A GCNT2 CNIH4 LYZ MAP4 NDUFA9 TMEM154 KCNJ16 HIC2 ATP2B3 PACSIN1

Column: pgen.1007272.s008.xlsx-Table-Unnamed_9
Genes (31): MAP2K1 MMP9 TRIM5 PCDHGA11 TACC3 UGT1A9 PDLIM5 XIRP1 RHEBL1 GJB3 SCN7A TUBB3 TPM3 SRGAP3 MYH6 IFT56 EXOC6 ING4 SLCO1B3 LRAT ADGRD1 TEX14 CD1D FGFR2 NPNT TNRC6B ZFP41 FPR2 TENT5A SH3GL2 FXR2

Column: pgen.1007272.s008.xlsx-Table-Unnamed_10
Genes (39): SKA1 ENKD1 GPAM FPR2 AGER NOTCH3 VTI1A SOD2 CD40 USP43 FFAR1 DDX60 ARL8B POR COL6A2 APOM APCS TFF3 SCARB1 COMMD10 DCDC2 S100PBP CX3CL1 ABCC8 GATC CCT8L2 CFH CTSW TTC1 TSPAN18 SYNGR2 GPR157 CMTR2 MMS19 EPHX2 ABCB11 GOLM1 FIGNL1 LTF

Column: pgen.1007272.s008.xlsx-Table-Unnamed_11
Genes (49): HEATR1 MAP7 LIPA SLC25A44 TMEM216 SLC46A1 PRPF38B DAP CXCR2 SLURP1 POGK COX14 PSMG1 PAM PUDP CENPU MSMP RAB3IP SARDH RTL8B PPFIBP1 PSMB4 DCUN1D2 ECI2 ARSB AMHR2 THEM6 CDH12 FFAR2 MARVELD1 LTB4R2 VAMP3 C1QC LGALS4 MRPL15 COMTD1 CDCA5 AAGAB DAPK3 GPRC5D BDKRB2 HMGCL SLC4A2 FAM25C PMEL LAMP2 HIGD1A SIM1 TRNT1
